Paper: PMC6192621
Source: Rummagene, which extracts columns of genes from supplementary tables. Genes are given as human symbols even where the study used another organism, and not in the table's order.

Column: pone.0205608.s011.txt--Gene_1
Caption: human genes that are potentially regulated by the CGCG element is provided in the **S2 File**  Contains a list of human genes that are potentially regulated by CGCG elements.(TXT)  Click here for additional data file
Genes (12): MAP3K12 LRRC23 TAS2R14 C18orf32 ZFP91 ATF2 CLIC1 MICOS10-NBL1 H2AC20 FUBP1 RNASE4 EIF4A2
